Paper: PMC8689071
Source: Rummagene, which extracts columns of genes from supplementary tables. Genes are given as human symbols even where the study used another organism, and not in the table's order.

Column: fmolb-08-788440.nxml--Alias
Caption: body, including the brain, liver, skeletal muscle, kidney, and heart (Fan and Lu, 2016) (**Table 1**)  Classification of Ikaros family proteinsIKZF1IKZF2IKZF3IKZF4IKZF5
Genes (5): IKZF1 IKZF2 IKZF3 IKZF4 IKZF5
